Source: Rummagene, which extracts columns of genes from supplementary tables. Genes are given as human symbols even where the study used another organism, and not in the table's order.

Genes (11): CKAP4, DUSP1, NOTCH3, RAD51, BTG2, ST13, ADRB3, ESD, PAX8, ANG, ST7L
Column: 13046_2019_Article_1245.nxml--Serous_Adc
Caption: We performed an analysis of publicly available transcriptional datasets (Additional file **1**)  Upregulated or downregulated genes found in ovary tumors vs non-tumoral ovary tissueAP1M2PAX8NOTCH3C-KITANGFBXL7ESDST13ST7L

Genes (8): NOTCH3, FBXL7, ST13, ESD, DUSP4, CKAP4, ADRB3, DUSP1
Column: 13046_2019_Article_1245.nxml--Mucinous

Genes (7): ST13, ST7L, NOTCH3, DUSP4, PAX8, ESD, ANG
Column: 13046_2019_Article_1245.nxml--Endometroid

Genes (8): ST7L, FBXL7, ANG, AP1M2, ESD, ST13, PAX8, NOTCH3
Column: 13046_2019_Article_1245.nxml--Clear_Cell_C

Paper: PMC6547556
